Paper: PMC11816306
Source: Rummagene, which extracts columns of genes from supplementary tables. Genes are given as human symbols even where the study used another organism, and not in the table's order.

Column: bmjph-2-2-s001.pdf-63-Unnamed_0
Genes (15): RPS15 RPS19 RPS25 RPS13 RPS20 RPS5 PSMD1 RPS16 RPS24 RPS27 RPS17 RPS18 RPS21 RPS23 RPS26
